Paper: PMC4685741
Source: Rummagene, which extracts columns of genes from supplementary tables. Genes are given as human symbols even where the study used another organism, and not in the table's order.

Column: v1.xml-Table_2-Unnamed_0
Genes (6): KRT1, KRT3, KRT4, KRT5, KRT7, KRT9
